Gene lists read by software from the paper's tables and supplementary files (Rummagene). Names were converted to human gene symbols, whatever the organism studied; row order is not kept.

Genes (18): ABCC1, CASP8, JUN, CDKN1A, CASP3, CCKBR, BCL2L1, BAX, ALDH2, BCL2, AKT1, ABCB1, CASP9, ABCG2, CDH1, BIRC5, CCND1, CDK2
Column: fphar-13-882147.nxml--Name
Caption: and TP53, generated using Zinc software, are presented in Table 3. As shown in **Table 4**  The result of molecular dockingMAPK3MYCJUNMAPK1EGFTP53CASP3AKT1VEGFA

Genes (18): CNDP2, EGFR, HIF1A, GPR65, CTSD, GSTP1, GSK3B, FOS, CTNNB1, CXCL8, CYCS, ERBB2, EGF, GSTM1, GAST, ESR1, HMOX1, ESR2
Column: fphar-13-882147.nxml--Name_1
Caption: and TP53, generated using Zinc software, are presented in Table 3. As shown in **Table 4**  The result of molecular dockingMAPK3MYCJUNMAPK1EGFTP53CASP3AKT1VEGFA

Genes (18): KRAS, MAPK1, IGF1R, MTHFR, MTOR, HRH2, MYC, IL1B, MMP9, MAPK3, NFE2L2, HRAS, PCNA, NQO1, ODC1, MAPK8, NCOA3, MMP2
Column: fphar-13-882147.nxml--Name_2
Caption: and TP53, generated using Zinc software, are presented in Table 3. As shown in **Table 4**  The result of molecular dockingMAPK3MYCJUNMAPK1EGFTP53CASP3AKT1VEGFA

Genes (18): RXRA, VEGFA, PRKCA, PLK1, SOD2, TOP2A, SLC2A1, TGFB1, TLR4, RB1, PLAU, PIK3CA, SP1, PTGS2, YAP1, TP53, THBS1, PTEN
Column: fphar-13-882147.nxml--Name_3
Caption: and TP53, generated using Zinc software, are presented in Table 3. As shown in **Table 4**  The result of molecular dockingMAPK3MYCJUNMAPK1EGFTP53CASP3AKT1VEGFA

Genes (9): JUN, TP53, MYC, MAPK1, EGF, MAPK3, CASP3, AKT1, VEGFA
Column: fphar-13-882147.nxml--Gene
Caption: and TP53, generated using Zinc software, are presented in Table 3. As shown in **Table 4**  The result of molecular dockingMAPK3MYCJUNMAPK1EGFTP53CASP3AKT1VEGFA

Paper: PMC9024123
